Gene lists read by software from the paper's tables and supplementary files (Rummagene). Names were converted to human gene symbols, whatever the organism studied; row order is not kept.

Genes (10): ODF1, HSPB3, HSPB1, HSPB8, CRYAA, HSPB2, CRYAB, HSPB9, HSPB7, HSPB6
Column: fmolb-09-842149.nxml--HUGO_name
Caption: al., 1995; Maaroufi and Tanguay, 2013. In mammals, HSPBs consist of ten members (HSPB1-HSPB10) (**Table1**)  Nomenclature and properties of HSPBs. The table lists HSPBs, their alternative names and properties. The molecular weight (MW), aminoacidic length (AA) and oligomerization propensity are reported. The presence of the SRLFDQxFG and the I/V-X-I/V motifs are reported. NTD and CTD refer to the N and C-terminal domains, respectively; N/A means not assessedHSPB1HSPB2HSPB3HSPB4HSPB5HSPB6HSPB7HSPB8HSPB9HSPB10

Genes (6): HSPB1, HSPB3, HSPB8, CRYAB, CRYAA, HSPB6
Column: DataSheet1.docx-0-Unnamed_0; DataSheet1.docx-1-Unnamed_0
Caption: Click here for additional data file

Paper: PMC8913478
